Source: Rummagene, which extracts columns of genes from supplementary tables. Genes are given as human symbols even where the study used another organism, and not in the table's order.

Genes (7): C7 C6 C4A C2 C3 C9 C5
Column: main.nxml--Criteria
Caption: for final criteria weights by using (3), (4) and the details are listed in **Table 3**  Criteria weightsC1C2C3C4C5C6C7C8C9

Paper: PMC9323267
